Gene lists read by software from the paper's tables and supplementary files (Rummagene). Names were converted to human gene symbols, whatever the organism studied; row order is not kept.

Genes (64): GNA14, EID1, FANCC, HRH1, CCKBR, F2RL3, CLTA, EDNRB, MEF2C, CHRM3, HMGB1, GABBR1, GNRH1, GADD45A, G6PD, CNOT10, CNR1, CCL20, F2R, CASP8AP2, MBD3, EDNRA, GPR68, MAPK8IP2, GABBR2, AGO4, DNAJB1, GINS1, LCK, COL1A2, HRH4, CXCR3, GPR65, NFRKB, CHRM5, CSNK2A2, MTNR1A, LPAR6, GNA11, AVPR1A, GHSR, CXCL9, CHAF1B, CITED1, CCL21, GPR4, EXOSC8, CCR10, GSTM3, IFIT2, GNAI1, CXCL12, CLSPN, CASP4, CHRM2, AP2M1, GNRHR, NELFB, GCDH, CASP9, GRP, GRPR, APLN, EIF4B
Column: 12859_2014_432_MOESM6_ESM.pdf-14-NMB

Genes (65): CCNE1, DDX20, PTPRC, TOPBP1, SOX9, GTF2E2, FOXM1, DERL2, GTF2B, PTPRB, GNA13, NUCLEOLIN, DDX42, TUBB, KALRN, VRK1, SF3A2, RPS20, TFDP1, ZEB1, RAD18, TAF1, EIF2S1, KPNA1, GTF2H3, DYNLL1, POLR2D, CSK, ARHGEF1, IFIT5, FOSL2, BIRC3, TCF4, COL1A2, CEP76, CASP8AP2, LSM3, PTPN11, MAGEH1, CCND1, PSMA3, CASP1, RBM8A, BCL3, DNAJA3, PCNT, DTL, NCAPD2, PTPN1, PLK4, HLA-E, DDX21, SNRNP200, CHEK1, DNAJB1, CANX, CASP9, PABPC1, GNAS, NELFB, MYH10, HRAS, U2AF2, CDC6, HMGA1
Column: 12859_2014_432_MOESM6_ESM.pdf-14-JAK1

Genes (64): ATP2B1, TSC1, TRAF3, DSG1, SMAD1, GHRL, LAMA4, BLM, MPHOSPH9, PTBP1, PPFIA1, AGTR1, ABCA1, PRKAA2, NEK6, UBQLN1, FLOT1, CST3, IFT54, PTPRE, SPARC, RCC1, CCT6B, UBE2D3, KLK6, KRT7, PTH2R, ANAPC2, EIF4B, RPN2, BID, ACTL6A, G2E3, BAG6, SEC61B, NUCLEOLIN, TPP2, PIM2, STRN4, DTL, PTHLH, EPHA8, LSM3, XPNPEP1, KIF2B, SRF, SKIL, UBE2E3, TAF15, APLP1, IRS1, GNAI1, MPHOSPH8, TCERG1, UFD1, MCM6, CASP7, CSF2, HELLS, PXN, AIFM1, UBE2N, SERPINA5, SVIL
Column: 12859_2014_432_MOESM6_ESM.pdf-14-DUSP15

Genes (65): NSDHL, IFT74, SLC45A4, SLC2A3, TBC1D8B, SESN3, TDRKH, RNF19B, LRRC37B, TMEM192, MFAP3L, IFT56, MFF, SAMD9, SLC41A3, MAP3K11, METAP1, NEK10, TSEN34, IL32, PWWP3B, PCYT2, MEX3C, TTC7B, KBTBD4, PRSS21, ORMDL2, KLHL11, LRWD1, MACO1, IMPACT, THUMPD3, IL13RA2, THYN1, PGM3, SCO1, PXDNL, PGK2, NXT2, LZTFL1, MAGEB1, TMEM67, NSUN3, IFT81, SOAT1, RAB28, KLHL7, TTC33, KATNAL1, PSMG1, SCCPDH, MORC1, PTDSS2, S100PBP, PAPOLB, SETD4, PIGV, LMBRD2, TPTE, SLC2A14, KCTD7, MAPK8IP2, LCORL, NDRG3, MTX2
Column: 12859_2014_432_MOESM6_ESM.pdf-14-TTLL4

Genes (20): TERF2IP, IFT54, TCF4, STIP1, TOX4, TXN, ACTL6A, ZNRF4, AHSA1, SSX2IP, WDR62, WNK1, TADA2A, VDR, ADRA1A, UBE3A, ANXA7, TSC1, WWTR1, ZNF473
Column: 12859_2014_432_MOESM6_ESM.pdf-15-AP2A2

Genes (20): VDR, MAPK11, SKP2, CHD1L, STIP1, SHC1, CEP78, SMARCD1, NFRKB, XPO1, ODF2, TNF, EPHA8, ITGB4, CDK7, KIT, APPL1, DNAAF4, NRAS, CUL1
Column: 12859_2014_432_MOESM6_ESM.pdf-15-IFIT2

Genes (20): PRDX2, JUND, WWTR1, STX4, LDLR, SH3BP4, PTPRB, THAP11, RRBP1, SYT1, BUD23, BDKRB2, PABPC1, SLX1B, ROCK1, NFKBIB, SLC2A1, LAMC3, TXNIP, GRIP1
Column: 12859_2014_432_MOESM6_ESM.pdf-15-VTN

Genes (20): HENMT1, HACL1, GPAT2, EGFLAM, DNAJC17, DNAJC28, DHX35, FBRS, HAS3, IFT122, DNAAF1, MTFR2, HINT3, DOLK, DOP1A, DHDDS, EFCAB11, JPT1, FAM184A, DENND4C
Column: 12859_2014_432_MOESM6_ESM.pdf-15-IFT52

Genes (52): ZWILCH, SRSF9, TOP2A, RPS27A, YWHAZ, SF3A2, SKP1, SNRNP200, UBE2I, SUMO2, SUMO1, SGO2, UBA52, UBE2D1, TCP1, YWHAQ, RB1, RUVBL1, SNRPF, TRIM28, YWHAE, TUBG1, SNRPA1, XPO1, TBK1, SMN1, YWHAG, RELA, VIM, TUBA4A, STUB1, STAT1, XRCC5, SRRM2, UBC, UBB, RBBP4, SNRPD3, TRAF6, SIRT1, RBL1, SRSF1, U2AF2, RBM8A, TP53, SMAD2, SNRPD1, VHL, TUBB, SUGP1, TUBA1A, SMARCC1
Column: 12859_2014_432_MOESM6_ESM.pdf-16-Unnamed_0

Genes (53): DFFB, ARFGEF1, ALDH18A1, CNOT7, EIF3J, EEA1, DNAJC10, ANXA2, DFFA, CDK5, EDC4, AIMP2, DNAJC3, CHIC2, ACIN1, BLMH, DCP1B, AIFM1, PRMT2IP, CASP4, DAZ1, DSG1, DAZL, EIF4G1, EIF4B, EFTUD2, EIF4G2, CIAO1, ALDOA, CSTF3, RTRAF, CDC73, BRF2, CNOT10, DAZ4, EIF4E, CRTAP, CPSF1, CPSF3, EIF2B3, DKC1, EIF2S1, DNAJA2, DDX21, DDX24, EIF3E, BAG4, DHX16, DDX42, DDX20, EIF5, DHX9, EIF4H
Column: 12859_2014_432_MOESM6_ESM.pdf-16-Unnamed_2

Genes (58): PRPF8, MCM4, INCENP, PSMD10, PSMA5, PLK4, PSMD8, NEK2, MAD2L1, NUDC, PRMT5, MNAT1, PSMB8, ITGB3BP, IKBKE, PSMD6, NUP210, NDEL1, PPP1CC, PSMA3, PPP2R1A, ORC1, JUN, PAFAH1B1, POLR2D, IKBKB, RANBP2, PCLAF, PCNT, NUP88, KIF18A, NUP155, PARP1, KPNA2, NUP153, MAP3K3, NDE1, MCM7, PLK1, MAP1LC3B, KIF2C, RAE1, PSMD4, PSMA8, NUP107, MAP1LC3A, NFKB1, MCM5, PSME3, NUP35, LMNA, ODF2, MYC, IKBKG, KPNB1, NUP62, MAPRE1, KIF2B
Column: 12859_2014_432_MOESM6_ESM.pdf-17-RAN

Genes (58): GTF2F2, MED12, PCLAF, INTS7, MFAP1, GLE1, MYCBPAP, IFIT3, MEPCE, HNRNPA1, MAGEA6, GOPC, HNRNPD, HSP90B1, GTF2F1, MED26, HNRNPU, HNRNPLL, HSD17B10, MLF2, KPNA1, LSM4, HMGA1, KLHL13, EXOSC8, ELAVL2, KRI1, HNRNPR, MGMT, HNRNPA2B1, ILF3, KPNA5, FBL, NUCLEOLIN, HDGF, ILF2, EPB41, NANOG, HNRNPM, LYAR, GTF3C4, HSPA1L, LSM3, MYSM1, INTS6, LZTS1, ERP29, HELLS, MAGEB2, HNRNPC, GTF2B, KPNB1, IFIT2, H2BC12, GOLGA3, GTF2E2, ERO1A, HDAC5
Column: 12859_2014_432_MOESM6_ESM.pdf-17-ELAVL1

Genes (58): CDCA8, FLNA, GABARAP, DDX5, DDX1, GABARAPL1, GAPDH, EP300, HDAC1, CKAP5, FZR1, ESR1, DDX20, CLTC, COPS5, EGFR, CSTF3, CCT2, CDC20, FYN, CCNA1, CENPN, HNRNPU, GMNN, CCNE1, CCNA2, CDT1, DHX9, HNRNPC, CPSF1, CENPA, CEP78, CHUK, CPSF3, HDAC5, CCT8, CDK2, HSP90AA1, CEP76, CLASP1, CKS1B, HNRNPD, CDKN1A, CCT5, HSPA5, CUL1, DYNC1H1, CDKN1B, GRB2, CCND1, HSPA1A, CDK1, CDC27, CDC25A, GTF2F1, CTNNB1, CCNB1, HDAC2
Column: 12859_2014_432_MOESM6_ESM.pdf-18-HSPB1

Genes (58): RBM5, POLR2D, PTBP1, RPS20, RAE1, PABPC1, NUP62, SMG1, PAICS, S100A11, PRPF19, RBM39, NUTF2, NUP107, PPP2CA, RPL26L1, RANBP2, NUP155, SLBP, PGAM5, PRRC2A, PRMT5, PLBD2, SMN1, RRP1B, RBM8A, SMN2, RANBP3, SNRNP70, PLOD1, RANBP1, POLR3H, PRPF8, NUP88, RPL18A, RAN, OTUD5, SF3A2, NUP153, PASK, RPN2, RGS20, NUP35, NUP210, QKI, RPLP1, PPM1A, SMU1, POLR3B, PSIP1, PCF11, SF3B3, REEP6, QRICH2, SNRNP200, RCC1, SNAPC5, PTMA
Column: 12859_2014_432_MOESM6_ESM.pdf-18-NHP2

Genes (58): PCNA, NGFR, MEPCE, RFC4, NR3C1, TFDP2, MSH6, UBE2E1, RARA, RANBP1, TP53BP1, TP63, RPA1, PSMC6, CALM1, AURKB, BUB3, MSH2, CASP3, PSMD2, BUB1, MTA1, TERF2, RPA2, RAD51, SMC3, ACTB, PSMA7, PSME1, RPA3, PIK3CA, BUB1B, ARRB2, APP, KNL1, PSMD7, AR, UCHL1, SSB, MDM2, PSMC5, SNRNP70, PSMB6, PRIM1, MYBL2, APC, NBN, PSMD12, SKP2, ORC2, BRCA1, SMAD3, PSMA1, SP1, BIRC5, SRC, NFKBIE, RAD23B
Column: 12859_2014_432_MOESM6_ESM.pdf-19-CBL

Genes (58): ADAM33, ADAM8, ADAM10, SNRPF, TAF9, APBA1, TOP1, USP30, APOA1, TAF10, SRRM2, EIPR1, VRK1, TADA2A, APP, SNRPD3, SSR1, ABCB1, ADNP, TRA2B, SNRPD1, TUBA3D, ALG8, SUGP1, TBP, NAXE, USP11, TAF4, TRAM1, TAF15, SYNCRIP, SRSF9, APCS, APMAP, APOA2, TRAF4, ACHE, ALDH1A2, ADAM17, ATF3, AGER, APBA2, ZNF473, AGRN, TPX2, SRSF1, SRP72, ACBD3, SSB, ACE, PYM1, TCERG1, TPI1, TAF1, U2AF2, VHL, VRK3, SRP54
Column: 12859_2014_432_MOESM6_ESM.pdf-19-SNRPA1

Genes (58): HNRNPM, CHEK1, CDK9, SF3B3, ANAPC7, RBM5, ANXA1, E2F1, DBF4, BARD1, HDGF, RIF1, H2AX, CDH1, TAF10, CDK7, TUBB4B, TOPBP1, CDC16, PTGES3, PSMD11, CDC6, SLBP, FBL, GTF2F2, PTBP1, CCNH, HSPA8, CHD3, HNRNPA1, EMD, HMGA1, SUPT5H, DYNLL1, RBL2, CREBBP, IRF3, ATR, PSMD1, CDC45, ATM, BRCA2, TRAF2, TMPO, HSP90AB1, HSPH1, GSK3B, AKT1, HNRNPR, BTRC, PSMC4, EWSR1, DNMT1, ILF2, PSMB1, SIAH1, HSF1, PSMC2
Column: 12859_2014_432_MOESM6_ESM.pdf-20-MCC

Genes (58): EPB41L3, BACE1, CREB3, DCBLD1, COL25A1, BCL3, CANX, CTSD, CAPZA2, CLPTM1L, COL4A6, CNTN4, CRYAB, CLSTN3, CLSTN1, CTSV, CAT, BLVRB, CHRNA7, CTSS, CALU, COL4A5, CLU, COMT, CASP1, CD14, CBFB, BACE2, BBS7, CD36, COL1A2, CNTN3, CST3, COL18A1, COL6A1, BGN, CPE, BCAP29, DPEP1, EFEMP1, CHRNB1, ERO1B, COL4A3, COL4A1, ERAP2, CCHCR1, DNM1L, COL4A2, CPEB1, ERAP1, COL6A3, BCAP31, CALR, CAMP, CNTN1, DNAH1, ECE1, CASP8
Column: 12859_2014_432_MOESM6_ESM.pdf-20-B2M

Genes (58): PSME2, RAD21, MAP3K1, NPM1, NFKB2, UBE2C, PSMA4, ANAPC2, EFTUD2, SAFB, HLA-B, ORC3, BAG2, PSMF1, STAT3, MYB, ANAPC1, PSMD3, ATF2, FSCN1, HSPA4, TFAP2A, PARK7, PIN1, MAPK1, NFKBIA, HNRNPA2B1, DCTN2, ANAPC5, PIAS2, PSMD9, CDC26, TBP, PSMD14, GTF2H3, TRRAP, AHR, TFDP1, ANAPC4, DAXX, SMAD4, HDAC3, PML, POLE, CDC23, CSE1L, ANAPC11, TAF9, PPP2R2B, CDK6, FBXO5, CSNK2A1, PSMA2, ABL1, GTF2E2, PSMD5, EIF1B, ARRB1
Column: 12859_2014_432_MOESM6_ESM.pdf-21-PSMA6

Genes (18): HLA-B, F12, EXOC7, FIS1, F7, FKBP1A, FTL, HLA-C, HADHB, GFAP, GPC1, EXOC6, GSN, FLOT2, GPNMB, GNAO1, HADH, HLA-A
Column: 12859_2014_432_MOESM6_ESM.pdf-21-ERP44

Genes (58): DHX30, PPP2R1B, MAP2K6, MCM3, CDC37, TERF1, MED26, POT1, MAP1B, PPP2CA, EGR1, RACGAP1, PSMC1, TOP1, DCTN1, NEDD8, ORC6, MEF2D, SIKE1, PRKDC, ANAPC10, POLA1, POLA2, MAPK8, TAB2, PPP1CA, RBX1, PCM1, OFD1, MAPK13, UBE2K, PSMB10, POLE2, ULK2, PSMC3, PAK2, PCF11, PRKAB1, PSME4, MAP3K14, PSMB4, PRKACA, MLH1, PSMB3, PSMB5, ELF3, ORC4, PSMB2, LGALS3BP, COP1, MAPK14, NFATC2, NCOR2, RRP1B, PPP5C, LYAR, PSMB7, STAT2
Column: 12859_2014_432_MOESM6_ESM.pdf-22-PSMD13

Genes (57): IL6ST, LRP1, HYOU1, MMP17, ITGB5, PDIA4, MBP, PDGFD, PDIA6, NCAM1, IL1B, HOMER2, PDXDC1, P2RX7, ITM2B, NECAB3, MAT1A, PGAM1, LRP1B, NFASC, LRP8, LOXL2, PDGFB, KLK5, KIAA0319L, PDIA3, MEFV, NUCB2, OSTC, HSPB8, HLA-F, ITM2A, MAPK8IP1, HTRA2, NLRP3, MELTF, LAMC2, MAG, NAE1, KLK10, MAP3K11, KLK6, HSPB6, ITGAM, OAT, IFITM1, LAMB1, NF1, PAK3, HTRA1, HMOX2, PDGFA, MBOAT7, GPALPP1, HMOX1, HLA-G, LYPD3
Column: 12859_2014_432_MOESM6_ESM.pdf-22-HLA-E

Genes (58): ERCC1, RCN2, RHOA, RUVBL2, PRKD1, E2F4, HSPD1, PIAS1, PTK2, SPAG9, ERCC2, NMUR2, SAP130, VAV1, ORC5, SNCA, IL7R, KAT5, TAF1, PTPA, TNFRSF1A, CSNK1D, RLN3, IQCB1, CD4, NMUR1, RAC1, CBX3, SET, TNFRSF1B, TUBGCP4, PIK3R3, VAV2, NEDD1, CFLAR, PROK1, EIF2AK2, GSTP1, HSPA2, PLCB3, TRIO, BCL6, PRKCD, RIPK3, NMU, AKAP9, RFC1, UIMC1, PIK3R2, TAF4, SPTAN1, PDGFRB, CDC34, NINL, PIK3R1, YWHAB, NR5A1, PIK3CG
Column: 12859_2014_432_MOESM6_ESM.pdf-23-KPNA1

Genes (56): SMUG1, RELN, ACSL5, TMPRSS12, PLP2, HACD2, CDC50A, TAPBP, CDC50B, ZPBP, TMEFF2, TMCC2, VAMP1, PRSS1, ABHD2, AARS1, TM2D1, ACOT7, ACTB, STAT1, SPON1, SEC22C, PKD2, SSPN, PRSS2, TSPAN6, STAT2, PPP3R2, AASDHPPT, TRIP12, STIM1, SLC40A1, TOMM5, SPEF2, TMEM191B, TBC1D7, VAMP3, PSEN2, PRPSAP1, TXNDC2, PITRM1, PRPS2, PPID, TNFRSF21, TGM2, STAR, PSEN1, SPATA24, PLG, SORL1, TMEM191C, PREP, SYNRG, PLXNA1, UBE2M, PRSS3
Column: 12859_2014_432_MOESM6_ESM.pdf-23-PI4K2A

Genes (58): CSNK1E, CDC42, CREM, CREB1, MCM2, GNA15, FOS, CEP43, LPAR2, NASP, GNG2, COIL, CEP250, EDN1, ECT2, MBD1, DCC, DNMT3A, CDKN2A, CEP70, FPR2, CEP63, CDH2, GNA13, CXCR4, MAP3K7, DAB2, KTN1, CEP57, CD44, DIABLO, CETN2, DDB1, DEPDC7, LPAR1, MCHR2, MCM6, FANCA, EPB41, CUL4B, CPSF6, FKBP4, CCP110, MCHR1, MCM8, FANCI, MPRIP, GNB1, COPS6, KALRN, MSN, DYNC1I2, HPRT1, MCF2, GNA12, JAK2, GTF2B, ESR2
Column: 12859_2014_432_MOESM6_ESM.pdf-24-NCK1

Genes (57): BEX1, DAXX, BAG1, BRAF, APOB, ANK2, ATG9A, BAX, ACTG1, ANKIB1, AP2A2, AGPS, ANLN, ADO, ATXN1, ARMC10, BCL2L1, BCL2, BAG2, AKT1, CATSPERT, APEX1, ARRB1, BAG3, AP2M1, BPGM, ANGEL1, BIRC3, BAD, AHR, ALG2, APLP1, ARL15, BECN1, BABAM1, ATXN3, ATP8B3, AGPAT5, BNIP3L, BAG6, ANXA7, AR, BAP1, BAZ1B, ADAMTSL2, AKR1B1, ARRB2, BID, ANKLE2, AHSA1, ATF2, BMPR1B, APAF1, ATCAY, BHLHE40, AP2B1, ALDOC
Column: 12859_2014_432_MOESM6_ESM.pdf-24-ACTC1

Genes (57): PRKAR2B, SAE1, BCAR1, ARHGEF1, STAM2, AGT, CEP41, VWF, ST13, ACTR1A, TNF, SMN2, USP7, TKT, USP1, TUBGCP2, MAPK9, ARHGEF11, PRIM2, LPAR3, AGTR1, BDKRB1, PTPN11, PTMA, PTTG1, ADORA3, SSR1, SQSTM1, XIAP, TUBGCP3, RPL26L1, ACLY, BDKRB2, SYK, MAPKAPK5, SSNA1, TPX2, PLCB2, TUBG2, UCHL5, SDCCAG8, NHERF1, PTAFR, ARHGAP19, USP11, ARHGEF12, CCL27, RECQL5, TUBGCP6, UNC119, MCM10, PLCB1, SFI1, RIPK2, SUMO3, TUBGCP5, PMCH
Column: 12859_2014_432_MOESM6_ESM.pdf-25-CCNE2

Genes (58): CFLAR, C18orf21, C2CD2, C1D, CCT8, HROB, CACNG4, CCDC86, KNSTRN, BTN3A3, C16orf78, BRPF1, ERG28, CACNG2, CDKN3, TEX30, FIRRM, CASP8AP2, CCDC42, SIMC1, BABAM1, CARS1, CETN3, CACNA2D2, CAPZA3, CDK5R1, MYG1, CCT4, CASP9, CAMK1, CDK16, DNAAF3, BTBD2, CGRRF1, BRSK1, SETD9, CAD, CDC34, CACNB4, CACNA1B, RBM48, CARD11, ERICH3, MIX23, CASP7, CACNB3, CASP6, CATSPERG, SMIM7, CASP10, CCT2, CCT6B, CASP2, CCT5, C9orf78, OSER1, CCT7, CDC37
Column: 12859_2014_432_MOESM6_ESM.pdf-25-BRD7

Genes (58): ARHGAP28, YY1AP1, CASP7, STK11, HTT, DKC1, TSC22D1, CDKN2C, SYVN1, SOX9, FAF1, CPAP, CKS2, DGKE, UHRF2, TXNRD1, ANK2, TP73, EIF4E, SSRP1, CEP290, CSNK1A1, SNW1, ALMS1, FHL1, CEP72, XPO5, UBXN7, CEP164, CEP192, AGTR2, TRAF3, CDK5RAP2, SMC4, CRK, TAP1, CEP135, UBE2T, CCNB2, CNTRL, CEP152, HAUS2, DCTN3, ERBB2, GABARAPL2, VCP, CSNK2B, TK1, TNIK, SOD1, HUWE1, SLX4, CASP6, TANK, BLM, JAK1, UTS2, BAZ1B
Column: 12859_2014_432_MOESM6_ESM.pdf-26-LMNB1

Genes (58): CIITA, DBN1, DHX35, CYCS, CTAG2, CPT1A, DAB2IP, CPLX1, DDX19B, DAZ2, CREBBP, CREB1, CREM, DENND4C, CRYGC, CPSF6, DALRD3, CRYBB2, DAZ3, DIAPH3, COX7A2, IFT38, CRYZ, CTTN, CSTB, DHPS, DDX1, DAZAP1, CSNK2A1, DHX30, DIP2A, CSNK2A2, DGCR8, CSE1L, UTP4, DAPP1, DDIT3, CSNK1G1, CLTC, DCXR, COPS3, CSNK1G3, CYP51A1, CKAP2, CRYZL1, DAXX, DAB2, CHUK, DDX5, CTSH, CTSB, CSTA, CIAPIN1, CCN2, CITED1, DDX4, DMWD, DHDDS
Column: 12859_2014_432_MOESM6_ESM.pdf-26-CHD3

Genes (58): LPAR4, POGZ, P2RY11, FN1, LRPAP1, MGMT, NPSR1, NEDD4, GNAQ, RTN4, NFYA, NFKBIB, F2RL1, RAF1, MME, FOXM1, PDIA3, HIF1A, SDHA, ETFA, HMGCR, KIF15, POU2F1, SEC61B, HERPUD1, P2RY1, MTDH, FBLN1, NCOA2, FXR2, CEP126, MAGEB2, NUCLEOLIN, LGALS1, INSL3, RDX, F2RL2, EEF1D, RHOG, MOB4, LYN, HLA-C, MAPK3, OIP5, HJURP, NCOA1, S100A11, RXRA, PSEN1, KIF11, MAGI1, OPRK1, PLCG1, HMGCS1, KRT18, HTR2A, NCOA6, MYH9
Column: 12859_2014_432_MOESM6_ESM.pdf-27-SEPT2

Genes (58): EIF2AK3, EPAS1, EP300, DOC2B, F8, ESR1, EIF2AK2, EEF1D, DOC2A, ETFB, DNAAF4, DNAJB4, RETREG2, DPH1, ESR2, DNAJC1, DYRK3, DYRK2, DVL3, EZH2, EGR2, TSLIG3A, SUPT20H, DOP1A, EFCAB11, FAM135A, DNAJC28, DNAJC17, DOLK, EID1, EPM2A, DNAJB6, DNAJC5, DNMT3A, ECM1, DNMT1, ERLIN2, FBRS, F13A1, FAM184A, EPHA10, DNAJB1, ELN, FBLN1, EIF4G3, AGO4, EGFLAM, DVL2, EIF4EBP1, DR1, DNM2, FABP7, MTFR2, EGR1, SACK1F, ETS1, DVL1, EWSR1
Column: 12859_2014_432_MOESM6_ESM.pdf-27-DNAAF1

Genes (58): RNF10, RFWD3, SLX1A, UTS2B, AKAP8L, SH3KBP1, RAD18, CSTB, GRK2, DTNBP1, SREBF2, SSTR3, CAV1, SH3GL3, AMFR, STK24, APH1B, TARDBP, S100A6, TRAF1, STXBP1, SHC1, SKIC8, TRADD, TGFBR1, UBE2D2, AXIN1, TAP2, RAG1, ERG28, TRH, ARHGDIA, WDR5, RUNX1, CXCL10, SLX1B, ATN1, TTI2, VCAN, TAB1, ACTG1, DNAJB6, CHD1L, SH3GLB1, ZBTB32, TTK, BRF2, YES1, BRD7, SGK1, CIAO1, BCAP31, DRD3, USP2, ADORA2A, ROCK1, CCL5, CBX1
Column: 12859_2014_432_MOESM6_ESM.pdf-28-DUSP15

Genes (58): GRIA3, GOSR1, GAPVD1, FDXR, GRIA4, LAMTOR5, GFI1, G2E3, GRIA2, GAPDH, HENMT1, FKBP4, HMGCR, GRIP2, GUCY1B1, FLNA, HACL1, HES1, GRIP1, FHL5, HDAC2, GUCY1A1, GADD45A, FOS, GSTP1, FBXO2, GART, FHL1, GSS, FOXO1, GPAT2, GADD45G, GRIA1, HIP1, FRYL, HDAC3, GALK1, GABARAP, GAS7, GABARAPL1, FCHSD1, FBXO27, HIF1A, FCHSD2, FXR2, HDAC1, HMGB1, HINT3, FBXO7, FKBP6, HDAC6, HAS3, GSK3A, H2AC11, FTH1, GPR37, GABARAPL2, GLO1
Column: 12859_2014_432_MOESM6_ESM.pdf-28-FBXO25

Genes (57): MAGED1, IRS1, PDXK, IFIT3, MTNR1A, PRPF40A, GPR68, GNRH1, ITCH, PRKCZ, LONP1, PROKR2, HRH4, GHRL, NSFL1C, HMGB1, NMB, LPAR6, IL4R, KHDRBS1, NOTCH1, POMC, GNAI2, HGS, MAP3K5, GNA11, GRPR, NPW, MBD3, HDAC6, GRP, MAPT, PAXIP1, GPR65, PTEN, LRIF1, PPP2R2A, IFIT2, NRIP1, HRH1, MEF2C, RACK1, GPR4, PROKR1, OPN4, GHSR, MVP, GINS1, PLA2G4A, PSIP1, GNRHR, PPP2R2D, PRKCB, NSMAF, NMBR, GNA14, NSF
Column: 12859_2014_432_MOESM6_ESM.pdf-29-PTPRE

Genes (58): HSDL2, KHDRBS1, DRC9, HSPA4, HSPA1B, HSP90AB1, KCNE3, IKBKG, JPH1, HSPD1, HSPE1, HTT, HSPA14, HSBP1, HMGN1, HMGN3, ISYNA1, IKBKE, KCNIP3, KATNAL1, KBTBD4, IKBKB, IL32, HSF1, HSPBP1, JPT1, IRF1, HSPA1A, IL13RA2, IFT74, ITCH, IGSF21, HSPA2, HSPB1, ID2, INSIG2, KARS1, IQCB1, IFT57, HSPH1, HTR3A, IRAK1, IFT52, KPNA2, KDM1A, IMPACT, HOOK2, IFT81, IFT122, HSD17B4, KIF14, HSPA5, KLHL7, IRF3, KLHL11, KBTBD3, KCTD7, HSPA8
Column: 12859_2014_432_MOESM6_ESM.pdf-29-HMGCS1

Genes (58): CHRM5, EZH2, S1PR5, CCR10, EDNRB, GABBR2, CLSPN, TGFBR2, SSX2IP, CDC7, SMARCD1, BCL2, AVPR1A, DAZAP1, CXCL9, WDR62, CUL4A, CHAF1B, UBE2U, CCL20, UBE2E3, TEX10, SSTR2, VRK1, CXCR3, ZNF473, CNR1, STRN4, ITPRID2, SFN, ATG5, WIPI2, CCL21, DTL, ADRA1A, EZR, ZEB1, TERF2IP, SVIL, ELAVL1, FANCC, GABBR1, S1PR1, EDNRA, SNCG, FBXO7, CCT4, NELFB, CHRM3, CHRM2, ATXN1, ETS1, CASP8AP2, CCKBR, TOX4, CASP1, ACAT2, CXCL12
Column: 12859_2014_432_MOESM6_ESM.pdf-30-GADD45A

Genes (58): MFAP3L, MDM2, MEX3C, MBD3, MDM4, KRT8, MDH1, LDLR, LZIC, MAP2K1, LZTFL1, MAP1S, MAPK13, MAGEB1, LRP6, MAGEH1, MAP1LC3A, LAMP2, IRAG2, LTBP4, METAP1, MAP3K2, MBD1, LRRK2, LCORL, LMBRD2, MAP3K8, MFAP5, MAP1B, MAP3K14, LONP1, MFF, MALT1, LRIF1, MEF2D, MAF, LYL1, MAVS, LLGL1, LSS, MAP1LC3B, MEX3B, LRP2, MAPK3, LUC7L2, KTN1, MAX, MAP3K3, LRRC37B, MAP3K1, MED31, MEN1, LRPAP1, LDLRAP1, LRWD1, MAP7, LGALS3BP, MAPKAPK2
Column: 12859_2014_432_MOESM6_ESM.pdf-30-KRT15

Genes (58): PSEN2, PRKN, PTPRC, HTR5A, RPS6KB2, RIPK1, NPBWR1, PTGFR, HRH3, PDYN, PENK, ITGB5, NPB, NPY5R, HRAS, NFRKB, NPFFR2, PNMA1, KLC1, RANBP3, LUC7L2, RRP12, PBK, RCC1, PRKDC, NDRG1, P2RY14, LCK, PCBD1, RPL18A, PTPN1, RXFP3, HSD17B4, PXN, ITGB1, RNF139, NPFFR1, LTB4R2, P2RY13, PRKCI, RCOR3, LAMB2, NONO, LLGL1, PRKCQ, NUTF2, NRAS, PRKCG, PROK2, MYBBP1A, NTSR2, PPP4C, PPM1G, ITGA3, PYY, RPLP1, P2RY12, IRF1
Column: 12859_2014_432_MOESM6_ESM.pdf-31-RXFP4

Genes (57): NFKBIE, MTA1, NSMCE3, MTA3, MSR1, NCOA6, NAPA, NDN, MYD88, MORC1, MPHOSPH8, NFKB2, NEFL, MOB4, MSTO1, NAA11, MYOCD, MLF1, NCOA1, MPHOSPH9, MVP, NFATC2, NAPG, NFKBIB, MTFR1, NDRG3, NFKB1, NFYC, MITF, NCAPH, MKRN2, NEK10, NCOA2, NASP, KMT2E, MRPS22, MYO18A, MYB, NEFH, MORC4, NCOR2, MYBBP1A, PWWP3B, NECAP1, NDRG1, NFKBIA, NFYB, MRPS31, MPRIP, MME, NEDD8, WDR83, NCAPD2, MYH10, MKRN1, MTDH, MTX2
Column: 12859_2014_432_MOESM6_ESM.pdf-31-MIB1

Genes (58): ADCY9, FRS3, C3AR1, ERCC8, F2RL3, CD81, GNAI1, BTK, ADCY7, BIN1, FPR3, F2R, AHSA1, C5, EIF5, CD46, CKAP4, BIRC3, AP2M1, CITED1, ANXA7, ACKR3, AP2A2, CASP9, HCAR2, DDB2, CCT7, DNAJB1, FANCG, EIF4G1, CCR2, DNAJA3, CD82, GRK5, DDX3X, HEBP1, CLTA, EIF6, CSNK2A2, CUL5, GPRC6A, ADCY8, ALB, GPER1, AP2B1, GPR55, COL1A2, APLN, APLNR, AGO4, DDX21, CXCL16, CASP4, CCR7, C3, GPR18, GNAI3, GSTM3
Column: 12859_2014_432_MOESM6_ESM.pdf-32-HIP1

Genes (57): NUDT1, NXT2, NSDHL, OGG1, NOD1, PIN1, PGM3, PACSIN2, NUDT11, PACSIN3, PAPOLB, PHF7, PGK2, NQO1, PNMA1, PGM1, PIM2, NTF4, OXSR1, PCYT2, NR4A2, NONO, NQO2, PIWIL1, PGK1, NME5, PIGV, OSMR, PARP1, PAX8, ORMDL2, NPTX1, PIAS1, PGM2, POU2F1, PDXK, PCBD1, PLSCR1, NR3C1, PAFAH1B3, PARD3, PDHX, PARK7, PEX5, NSUN3, PML, PIH1D2, NRIP1, PBK, PIAS2, NSF, NPTXR, NSMAF, NHLRC1, POP7, NUDT2, NPTX2
Column: 12859_2014_432_MOESM6_ESM.pdf-32-NGFR

Genes (58): RECQL4, ACTL6A, WTAP, TICAM1, PLCB4, RPS20, VDR, SLC1A5, RNF185, TCF4, PRKAA1, ADCY3, PAFAH1B3, PABPC1, SMAD1, TRIM24, TGM2, UBA1, ADCY4, NPY1R, SPARC, RAB11FIP5, TSC1, RRBP1, ADCY5, STIP1, RRM2, RPS6KA5, UBE3A, PTGER3, NAE1, A2M, OXER1, ADCY1, PLSCR1, TSNAX, TXN, PRPF19, S1PR3, UBE2N, UBE2D3, UBQLN4, ZNRF4, TP53BP2, ADCY2, NEK6, RBM39, TSSK6, SENP1, TCF7L2, RNF216, TLR4, SPI1, UBE2S, SIK3, TBC1D15, SMARCD3, S1PR2
Column: 12859_2014_432_MOESM6_ESM.pdf-33-ADCY6

Genes (58): RIF1, RAB11FIP5, RELA, PRKAA2, RICTOR, PRSS21, RIOK1, RIBC2, RAD21, PPA1, RARA, RCOR3, PTPN9, PPP2R2B, RFWD3, RCN2, PPP1R15A, PTPA, PPP2R1B, PPP1R13B, PTPN13, PRNP, QRICH1, RBBP6, PPARG, RAPGEF2, RAB28, PRDX1, RAD52, POU5F1, PSAT1, PRDM4, PYGL, PRKCB, PPM1B, PTDSS2, PPM1G, PRKCI, PTGES3, RAB3GAP2, PPP4C, RIPK1, RAB24, PRKCG, RANBP9, RAB2A, PXDNL, PRKAA1, PROS1, PRR5, PRPF40A, PPIB, PSMG1, RECQL, RALGPS2, PPP2R2A, PPP2R2D, PRKACB
Column: 12859_2014_432_MOESM6_ESM.pdf-33-POU2F2

Genes (58): HSPA1L, DNAJB11, ITPR1, LSM3, COL1A1, MEN1, GADD45G, GNAS, MRPS31, KRAS, GALR1, MAPKAPK2, LAMC3, MAPK10, EIF2B3, EIF4G2, EIF4B, DNM2, EID1, HLA-B, CNOT10, FOXO1, HELLS, CSK, LAMA4, HSP90B1, IRAK1, FES, MRPS22, MAPK8IP2, CYCS, MYD88, EXOSC8, MMP2, MAVS, LAMC1, EIF2S1, MDM4, CNOT7, MAGEH1, ITGA6, IL3RA, MBP, DDX42, LSM4, GNAZ, CUL2, MAX, KIF9, HLA-E, ITGB4, L1CAM, KIT, CTSS, KARS1, PTGDR2, MAPK11, JAK3
Column: 12859_2014_432_MOESM6_ESM.pdf-34-MYH10

Genes (57): SLC2A14, SCO1, RNFT1, SLC1A5, RNF138, SAFB, SCAPER, RNF146, SESN3, SIRT1, SIK3, SLC25A31, SKIL, SERTAD1, SLC2A1, S100PBP, RNF216, SCAF4, SLC18A2, SLC18A3, SAMD9, SETD4, SATB2, SIRT3, SIKE1, SENP1, SH3GLB1, SEPTIN7, RNF2, RXRA, RNF10, SALL2, SCAP, S100A6, RPL10L, RNF19B, SGK1, SDHA, RNH1, RRP12, RRBP1, RUNX1, RNF5, SIL1, SKI, RPS6KA5, SH3BP4, SCCPDH, SAE1, SERPINB9, RIPK3, SIAH1, RSPH3, SEC22B, RNF139, SENP3, SAP18
Column: 12859_2014_432_MOESM6_ESM.pdf-34-RIPK2

Genes (58): YWHAH, TNC, VPS37A, CALR, NHERF2, TPP2, UNG, UFD1, SKIL, THAP11, TFAP2C, BAG1, SMU1, UBE2H, VRK3, BID, TSGA10, STAT6, TTR, BAG6, ADORA1, ATAD2, AP2A1, SMURF2, VPS13A, WWTR1, TCERG1, SIMC1, XBP1, WNK1, TPD52L1, BCL3, IFT54, UBE2W, CASP10, TUBB2A, TAC1, TADA2A, ARID4A, YEATS4, ATXN3, TIAM1, ADRA2A, CANX, BECN1, SENP3, SYCP1, TRIM37, SKI, XRCC4, ZNF746, USP19, APAF1, AKR1B1, BCR, TRIP13, CDC25B, CCL28
Column: 12859_2014_432_MOESM6_ESM.pdf-35-CDK16

Genes (57): STX1B, ZNRD2, SMC4, SORCS3, SNAP91, STK3, SMAD5, SPART, STUB1, SREBF2, STIP1, STX2, SLC2A4, SPI1, ITPRID2, SP1, SOX9, SLC41A3, STX1A, SOD1, STK24, SPECC1L, STAT3, SMAD4, SMARCC1, SMURF2, STX4, SMARCD3, SNAP23, SORT1, STK11IP, STOM, SNRK, SNAP29, SMARCD1, STK4, STMN1, STK11, SNAP47, STX3, SLC32A1, SMAD2, ST13, SSX2IP, STX12, SMAD1, STX10, SNCA, SNW1, STRN4, SMURF1, SQSTM1, SLX4, SOX10, SLC45A4, SOAT1, SMAD3
Column: 12859_2014_432_MOESM6_ESM.pdf-35-SLC2A3

Genes (58): MPHOSPH9, MKRN1, ILK, KISS1, PPM1A, NPHP1, MED31, MAP3K8, RAD52, MAD2L2, PYGL, QKI, NFATC3, RNF2, PTH2R, JUND, PPM1B, POLR3H, MPG, QRFP, PARD3, NUMA1, MOB4, PDGFRA, ID2, NPFF, NQO1, PDGFA, RYK, PRKCE, ITGAX, PTPRB, JUNB, RABEP1, MAGEA6, PRKAR1A, RNF138, PRDX1, PTPN2, MDH1, RANBP9, PDGFB, MED12, NTRK1, PTPN12, PAICS, JAG2, RIBC2, POLR3B, OXT, PDPK1, ILF3, HMGN1, MAF, INTS6, MEF2A, KDM1A, RPN2
Column: 12859_2014_432_MOESM6_ESM.pdf-36-SAP18

Genes (58): TNP1, TOMM34, TRAF6, TNF, SUGT1, THUMPD3, MACO1, SYTL4, TRAF5, CRIPTO, STX7, TANK, TNFRSF1B, SUMO1, TMEM132A, TP53BP2, TMEM62, TBK1, TMEM67, TCP1, TBC1D15, TPTE, SUMO3, TRADD, STXBP1, TEX10, TOMM70, THYN1, SVIL, TBL2, TCF4, TK1, TP73, TRAF3, TGFBR1, TPPP, TCF7L2, SV2A, TICAM1, TAB2, STX8, THAP11, TP63, TBC1D8B, TRAF1, SYCP1, TMEM192, TDRKH, TP53, TDG, TNFRSF1A, TFAP2C, TGFB1I1, TCF19, TLR4, TRIAP1, TFAP2A, TRAF2
Column: 12859_2014_432_MOESM6_ESM.pdf-36-STX6

Genes (58): DLG4, BCL2L1, APBB1, HBEGF, BAP1, GET4, DRG1, CD99, EPHA8, HLA-A, SUPT20H, ATP5F1A, CUX1, BABAM2, DYNLL2, B2M, APLP2, BTBD2, GSN, DNAJB4, CACNA1A, DDX19B, GFAP, ARHGEF25, APEX1, EIF3J, FKBP6, EPAS1, CUL3, ANXA4, HEATR1, GOPC, GCDH, FOSL2, CDK5, ERBB4, HCRT, DSG1, BNIP3L, ATP2B4, RBM48, EGF, CRKL, BIRC2, DLC1, BAX, CALB2, APPL1, CNTN2, GTF3C4, H1-1, ARFGEF1, FTH1, FGFR1, COL6A1, BRCC3, FEN1, DNAAF4
Column: 12859_2014_432_MOESM6_ESM.pdf-37-HLA-C

Genes (58): TTC33, UBE2E3, UBAP2, USO1, TXN, UBA1, TRIM38, TXNIP, ULK2, WDR54, TRIM28, TTR, VTI1B, TXNRD1, UBE2N, IFT56, UBE2V1, TSEN34, UBE2W, CFAP52, USP38, TTLL4, VIM, VAMP7, VAMP2, USP45, VAMP4, VDR, TUBB2A, TSNAX, UBE2U, UBE2D2, TRIM37, UBE2K, UBE2I, TRIOBP, UNC119, UBE2D3, TSPY3, TTLL5, TRIP4, UBC, TSSK6, TTC7B, TUBD1, USP19, TSC22D1, TSPY1, USP2, TSGA10, TSC22D3, TSSK4, UBE2E2, VTI1A, TTK, UBE2H, UBE2Q1, UNC13B
Column: 12859_2014_432_MOESM6_ESM.pdf-37-TRIM24

Genes (58): TRPC1, ADAM17, PTHLH, TXNIP, UBE2E2, PPIB, TAF15, SPTBN1, AMOT, PLD2, AASDHPPT, SPART, SMG1, RASA1, WEE1, RAP1A, RAG2, PRRC2A, TOMM34, RBBP6, UBR2, PLG, SYNCRIP, S100A7, RNF32, PPARG, STOM, WDTC1, SRGAP3, ADA, PTPRO, SPECC1L, RALGPS2, RPL10L, USP45, PTH1R, ZC3H18, TELO2, UBQLN1, ADRB1, SLC2A4, VIPR1, TLE1, TRIP6, PRDX2, BUD23, PTPRJ, XPNPEP1, SERPINB9, UBTF, VTN, SMAD5, SH3BP4, SARNP, TDG, PLAA, TSC2, SNAP91
Column: 12859_2014_432_MOESM6_ESM.pdf-38-ANKS1A

Genes (58): APC, ANAPC10, ZNF318, WIPI2, YY1AP1, ZDHHC20, ZEB1, AP1B1, CCNE2, ZNF711, ZP3, WTAP, YWHAG, WNK1, CCNF, CCNB1, AMPH, XPNPEP1, CBLL1, YBX2, RGCC, YWHAZ, WDR6, BTRC, ANAPC11, ZBTB39, XPO5, ANAPC2, CCNB2, ADAM9, ZNRF4, ZNF274, ZFHX4, CDC16, ANAPC4, CALD1, ANAPC7, CCND1, YWHAQ, CD8A, APPBP2, CABYR, CD4, ARL6IP5, ANAPC1, YWHAB, ANAPC5, ZNF200, BUB1B, ASB9, XIAP, ZZEF1, ZBTB5, ZC3H18, ARL6, CCNH, AXIN1, APEH
Column: 12859_2014_432_MOESM6_ESM.pdf-38-WDR62

Paper: PMC4384327 (part 3 of 4)
